Source: Rummagene, which extracts columns of genes from supplementary tables. Genes are given as human symbols even where the study used another organism, and not in the table's order.

Genes (99): KDELR2 ARF4 COL1A2 RAB31 GPM6B PKM CHN1 COL4A1 FKBP10 CTHRC1 CALD1 C12orf75 TNFAIP6 COL6A2 SNAI2 TSC22D1 POSTN MMP3 PGAM1 ADAMTS2 IFI6 MFAP2 PRSS23 FTL LUM SPATS2L CTSB PHLDA1 SFRP2 MMP1 COL5A2 GAPDH TPM1 GRAMD1A STEAP1 COL6A3 TNFRSF12A ARF1 RAI14 FTH1 SPHK1 ENO1 LGALS1 GGT5 H1-0 MME BPGM BGN TNFRSF21 SAT1 PTK7 SPARC DNAJC15 ACTN1 CD82 CALU SERPINH1 WIPI1 EPSTI1 CLEC11A SSR3 SGCB TPI1 MMP14 WNT5A SLC16A3 ISG15 AP2S1 EVA1A IL24 TWIST2 COL6A1 HLA-A SPON2 CEBPB HES4 TPM2 P4HB B2M COL12A1 HLA-B PDGFRB PRDM1 BST2 CCN4 LOXL2 RCN3 TBX3 COL3A1 CTSK PGK1 GREM1 INHBA COL1A1 MARCKS TMEM45A HLA-C CPE RCN1
Column: 41467_2021_27619_MOESM3_ESM.xlsx-Supp_table2-CAFs
Caption: Clusters 0, **1**  Supplementary Data 1

Genes (100): CFD LIMA1 C3 IGFBP4 GPC3 FHL1 APOD LEPR ABI3BP LSP1 TSHZ2 CXCL12 SLPI PLAC9 C1S ANXA1 SELENOP TIMP3 EPHX1 MT-CYB LTBP4 ABCA8 CCN1 SFRP4 FGF7 CEBPD LRRN4CL SFRP1 C1R AKAP12 NTRK2 MFAP4 NOVA1 CFB MGST1 TPPP3 PCOLCE2 MEDAG PI16 TMSB4X MFAP5 MGP DPT PDGFRL FBLN1 GPX3 MT-ND3 POLR2L CYBRD1 CRIP1 SPARCL1 GPNMB CCN5 S100A10 OLFML3 CLU PODN TIMP1 NUPR1 SERPINF1 PTGIS THBS4 RTN4 C1QTNF3 COL14A1 ACKR3 EFEMP1 ARL6IP5 THBS1 IGF1 PRG4 IGFBP5 CD9 CD99 IGFBP6 ITM2B PRELP FBN1 KLF4 HBB CST3 CFH ZFP36 CD34 AKR1C3 RARRES1 FSTL1 CCDC80 TNXB CXCL14 PLA2G2A GSN SERPING1 CD55 SRPX ADIRF SOD3 LRP1 ELN NFIB
Column: 41467_2021_27619_MOESM3_ESM.xlsx-Supp_table2-Elastic_Fibroblasts
Caption: Clusters 0, **1**  Supplementary Data 1

Genes (98): RPL37 RPS6 CD24 NFIB RPL34 RPS29 RPL36 RAMP3 RPS15 RPL18A RPL38 APOC1 SGCA DIPK2B RPL13A SRGN RPS3A VWA1 RPL8 ARHGDIB TMSB10 SLC38A1 RPL27A MT-ND1 RAMP2 MT-ATP6 RPL7A RPL36A RPS18 RPS3 CLU TUBB2B S100A8 RPL11 RPS28 NUDT14 RPL21 DUSP6 ARL4A EZR CXCR4 IL3RA RPL41 RPL18 RPL29 HSPB1 RPL35 RPS19 RPS8 APOE SYNGR2 RPS4X RPL39 CD74 MT-CO1 JUP CDH5 MT-ND3 MT-ND2 RPL37A OCIAD2 RPLP2 RGS16 RPS2 RPL10A RPS23 RPL26 RPL3 FABP5 HLA-DRB1 HLA-DRA KRT18 RPS15A MT-CYB MYF5 RPL30 CLDN5 MT-CO2 MT-CO3 ICAM2 RPL9 NFIA ANGPT2 RPS9 RPS27A RPS14 MT-ND4 PDLIM3 RPL35A RPL12 VAMP8 RPL7 LAPTM5 RPS21 RBP1 RPS24 TXNIP RPL32
Column: 41467_2021_27619_MOESM3_ESM.xlsx-Supp_table2-NAFs
Caption: Clusters 0, **1**  Supplementary Data 1

Paper: PMC8683505
